Gene lists read by software from the paper's tables and supplementary files (Rummagene). Names were converted to human gene symbols, whatever the organism studied; row order is not kept.

Genes (7): CCL20, CCL7, CXCL1, CXCL5, DPP4, RETN, TNFRSF8
Column: ijms-27-01137.nxml-Table_1-SYMBOL

Paper: PMC12897140
